Source: Rummagene, which extracts columns of genes from supplementary tables. Genes are given as human symbols even where the study used another organism, and not in the table's order.

Genes (7): ATRX DAXX MEN1 PIK3CA PTEN TP53 TSC2
Column: v1.xml-Table_2-Gene

Paper: PMC3544293
